Paper: PMC6892440
Source: Rummagene, which extracts columns of genes from supplementary tables. Genes are given as human symbols even where the study used another organism, and not in the table's order.

Column: fgene-10-01186.nxml--Gene
Caption: 4 genes, Sema3A-PKA (n = 3 genes), and Reelin (n = 3 genes) ( **Table 5**)  Distribution of Shared Genes in Neural Networks from Top Connected CommunitiesAKAP9AKT1AKT2ARHGEF2BCRCYTH3GNA12HSP90AA1IRS1LRP1MAPK8IP1MAPK8IP3PFKLPKN1PLXNA1PLXNA2TSC2TUBB4BVEGFAYWHAENo. of GenesNo. of PatientsTotal Patients
Genes (8): AKT2 ARHGEF2 CYTH3 HSP90AA1 GNA12 AKAP9 BCR AKT1
